Paper: PMC8897162
Source: Rummagene, which extracts columns of genes from supplementary tables. Genes are given as human symbols even where the study used another organism, and not in the table's order.

Column: main.nxml--Cytokines
Caption: As shown in **Table 2**  Significantly Upregulated Cytokines in HFpEFFGF-23CCL-20IL-6CXCL-10FGF-5DNERVEGFAIL-17CCSF-1OPGIL-8CDCP1Beta-NGFCXCL9PD-L1HGFMCP-3CXCL-11MCP-4CCL-19CCL-3CD40CCL-11TNFRSF9TGF-αIL-12BFlt3LLIF-R
Genes (17): VEGFA, NGF, TNFRSF11B, CXCL9, IL17C, IL12B, CD274, LIFR, HGF, CCL13, IL6, CD40, CCL7, CSF1, DNER, CDCP1, TNFRSF9
